Paper: PMC10022188
Gene lists read by software from the paper's tables and supplementary files (Rummagene). Names were converted to human gene symbols, whatever the organism studied; row order is not kept.

Column: 12967_2023_4038_MOESM1_ESM.xlsx-Table_S1_Differentially_express-Table_S1_Differentially_expressed_genes_of_GSE117993
Caption: The mucosal expression profiles of 75 PIBD and 55 non-IBD pediatric patients from the GSE**1**  Additional file 1: Table S1. Differentially expressed genes of GSE117993
Genes (269): ABCA12, ACKR4, ADAMTS4, ADGRE1, ADGRE2, ADGRE3, ADGRF1, ADGRG3, AGT, ALDH1A2, ALDOB, ALPL, ANGPT2, APOBEC1, APOBEC3A, AQP8, AQP9, BCL2A1, BMP3, C2CD4A, C2CD4B, C4BPA, C4BPB, CASP5, CCL11, CCN4, CD274, CD300E, CD55, CD80, CDH3, CEACAM4, CEMIP, CETP, CFB, CHAC1, CHI3L1, CHI3L2, CHRDL2, CHRNA1, CIBAR2, CLDN1, CLDN2, CLEC12A, CLEC4D, CLEC4E, CMTM2, CNTFR, COL23A1, CPXM1, CPZ, CSF2, CSF3, CSF3R, CTHRC1, CXCL1, CXCL10, CXCL11, CXCL17, CXCL2, CXCL3, CXCL5, CXCL6, CXCL8, CXCL9, CXCR1, CXCR2, CYP27B1, CYP2B6, CYP4X1, DEFA5, DEFA6, DEFB4A, DEFB4B, DIO3, DMBT1, DOC2B, DPP10, DUOX2, DUOXA1, DUOXA2, DYSF, EDN2, ENKUR, ERFE, F2RL2, FAIM2, FAM151A, FAM25G, FAM3B, FAP, FCAR, FCGR3A, FCGR3B, FCN1, FCN3, FFAR2, FGR, FIBIN, FJX1, FOXH1, FOXP3, FPR1, FPR2, G0S2, GAL, GAS1, GBP1, GBP5, GJA5, GLRA2, GLYATL1, GPR4, GPR84, GZMB, HAPLN3, HCAR2, HCAR3, HK3, HMGCS2, HP, HS3ST6, HSD11B1, IDO1, IGFBP5, IL11, IL13RA2, IL17A, IL17REL, IL19, IL1A, IL1B, IL1RN, IL23A, IL2RA, IL6, INHBA, ITLN2, KCND3, KCNJ15, KCNJ8, KCNN3, KIF5C, KLK10, KLK12, KRT17, KRT6A, KRT6B, KYNU, L1TD1, LAMP5, LAX1, LCN15, LCN2, LILRA1, LILRA2, LILRA5, LILRA6, LILRB3, LPL, LRRN2, LY6D, LYPD5, MCEMP1, MDFI, MEDAG, MEFV, MGAM, MIXL1, MMP1, MMP10, MMP12, MMP3, MMP7, MNDA, NAMPT, NFE2, NOS2, OLFM4, OLR1, OR2I1, OSM, PADI4, PDPN, PDZK1IP1, PF4, PI3, PLA1A, PLA2G12B, PLAU, PLEK, PLEKHN1, PLEKHS1, PRKG2, PROC, PROK2, PRSS2, PTGS2, REG1A, REG1B, REG3A, RGS16, RND1, RNF183, S100A12, S100A3, S100A7, S100A8, S100A9, SAA1, SAA2, SAA2-SAA4, SAA4, SELE, SELP, SERPINA3, SERPINB3, SERPINB4, SERPINB7, SERPINE1, SFRP2, SGIP1, SIGLEC5, SIRPB1, SLC11A1, SLC26A4, SLC6A14, SLC6A19, SLC6A20, SLC7A11, SLC7A5, SNAI1, SNPH, SOCS1, SOCS3, SPP1, SPRR1A, SPRR1B, SPRR2A, ST6GAL2, STC1, STEAP4, STRIP2, TACSTD2, TCN1, TDO2, TGM2, THBS2, TLR2, TLR8, TNFAIP6, TNFRSF10C, TNFRSF6B, TNFRSF9, TNFSF9, TNIP3, TNNC2, TREM1, TREML2, TSHR, TTR, UBD, UGT1A1, VNN1, VNN2, VSIG1, XKR9, ZBTB32, ZNF385D
